Paper: PMC12646540
Source: Rummagene, which extracts columns of genes from supplementary tables. Genes are given as human symbols even where the study used another organism, and not in the table's order.

Column: Presentation1.pdf-0-gene
Genes (15): HSP90AB1, RPL11, RPL12, RPL13A, RPL3, RPLP0, RPLP2, RPS11, RPS18, RPS2, RPS21, RPS25, RPS27, RPS4X, RPS8

Column: Presentation1.pdf-1-RPL29
Genes (18): PTMA, RPL10, RPL13, RPL18, RPL24, RPL27, RPL32, RPL35, RPL36, RPL4, RPL5, RPS13, RPS16, RPS19, RPS24, RPS3, RPS9, TPT1

Column: Presentation1.pdf-2-RPSA
Genes (19): EIF4G2, EZR, FAU, FBL, LGALS3, RPL18A, RPL27A, RPL28, RPL31, RPL37, RPL38, RPS14, RPS15, RPS20, RPS28, RPS7, S100A16, SNRPD2, YWHAG

Column: Presentation1.pdf-3-RPL14
Genes (18): ARCN1, DDX17, EIF3H, EIF4A2, EIF4G1, GRB2, HNRNPDL, MRPS35, PCNP, PPIB, PRRC2A, RBM3, SBDS, SRRM2, STAU1, STIP1, XRN2, YWHAB

Column: Presentation1.pdf-4-MAT2A
Genes (19): BRD2, CPNE3, FAM120A, GOT2, HSPA9, HTATSF1, LARP1, MTDH, NAA50, NONO, POLR2A, PTPN1, PUM2, SEC31A, SLBP, SRSF6, TCP1, USO1, ZC3H15

Column: Presentation1.pdf-5-KPNB1
Genes (18): BAZ1B, CHD3, DDX3X, HUWE1, MRPL20, MRPS15, NCBP2, NCOA5, NDRG1, PAICS, PAIP1, POLR2B, PRKDC, PTPN12, RBM39, SON, SRP72, UBQLN1

Column: Presentation1.pdf-6-BASP1
Genes (19): ACIN1, ADD1, BCLAF1, CRKL, DHX15, HNRNPH3, NOP58, NPM3, NUDT21, PPP1R10, RPL7L1, RTF1, SDAD1, SEC63, SSR1, SYNCRIP, UPF1, YTHDF3, ZFR

Column: Presentation1.pdf-7-RBM47
Genes (18): AFF4, CAND1, CCAR1, CNOT1, CRNKL1, GOLGA4, NUFIP2, NXF1, PRPF40A, PRRC2B, SAMD4B, SNRPD3, SSB, TFB2M, THUMPD1, USP10, YTHDC1, ZRANB2

Column: Presentation1.pdf-8-PATL1
Genes (19): ANKRD17, CDC5L, CELF1, CPSF6, CSTF2T, DHX29, FXR1, G3BP2, GTPBP4, MPHOSPH10, MRPL1, PDS5A, PHF10, PPID, PRKAR2A, RARS2, SLTM, UBFD1, ZNF638

Column: Presentation1.pdf-9-MRPL13
Genes (18): ABCE1, ADD3, AFDN, CEBPZ, EIF2AK2, ELOF1, NCBP1, NOL6, PNO1, PPIL4, PRP4K, PURB, RBBP5, RPS15A, RRP1B, RTCA, SUGP2, TFAM

Column: Presentation1.pdf-10-G3BP1
Genes (19): DROSHA, EBP, EIF4G3, FUBP3, HARS2, LARP4, LARP7, NOP14, NSRP1, RBFOX2, RPRD1B, RSRC2, SCAF11, SCAF8, SPAG9, SRSF10, TBL2, ZC3H13, ZNF207

Column: Presentation1.pdf-11-PPIG
Genes (18): AIMP1, CSTF2, DIDO1, ESF1, FNDC3B, HDAC2, LARP4B, MACF1, MARK2, PNISR, RBBP6, RDX, RPF2, SCAF4, SECISBP2L, TSR1, ZC3H7A, ZNF106

Column: Presentation1.pdf-12-KDM5A
Genes (19): BRIX1, DCAF13, DNAJC21, FMR1, GPATCH8, HLTF, KMT2C, MDC1, MRPS9, NAA15, ROCK2, SMG1, SMNDC1, STAU2, TCERG1, TRUB2, TSLIG3B, UTP23, ZCCHC7

Column: Presentation1.pdf-13-SECISBP2
Genes (18): ASCC3, CHERP, EDC4, EXOSC2, GIGYF2, GNE, IREB2, MSI2, NOL8, PHF3, PTCD3, R3HDM2, RBM23, RC3H2, SPATS2, SRPK1, TNRC6A, UBAP2

Column: Presentation1.pdf-14-RWDD4
Genes (19): AGO2, CDC40, CNOT4, DHX33, GNL3L, HELZ, HMGN5, METTL16, PHF6, RIF1, RRP15, SREK1, SRFBP1, UPF3B, URB1, URB2, UTP20, YTHDC2, ZFC3H1

Column: Presentation1.pdf-15-ROR2
Genes (18): CLASP2, DDX52, DDX55, FASTKD3, MECP2, NAF1, NCBP3, PURA, RBM27, RC3H1, SNTB2, STX7, STXBP1, TRNAU1AP, USP42, UTP15, ZCCHC8, ZMAT3

Column: Presentation1.pdf-16-MTPAP
Genes (19): ADARB1, ATXN2, CDK13, EIF4E, FAM120C, FAM133B, FASTKD1, GTPBP10, NKAP, NKRF, NOM1, PMS1, POP1, PRKRA, RBM12B, RBM45, TNRC6B, ZCCHC9, ZNF346

Column: Presentation1.pdf-17-METTL8
Genes (18): AGO3, C4BPA, DMGDH, KHDRBS3, LLPH, MSI1, MTO1, MYEF2, PCSK9, PLA2G1B, PTCD2, RIMS1, SRP19, TEFM, TFB1M, TRMT10A, ZC3H10, ZC3H8
